Gene lists read by software from the paper's tables and supplementary files (Rummagene). Names were converted to human gene symbols, whatever the organism studied; row order is not kept.

Genes (13): LIMS1, GSTK1, KLF6, S100A10, S100A4, VIM, KLRC3, ANXA1, S100A11, LTB, ITGB1, ZNF683, TFRC
Column: 41598_2020_65939_MOESM1_ESM.docx-0-Memory_CD4_T_cells
Caption: from this individual during the acute stage of infection (fever day −2, fever day −**1**)  Supplemental information

Genes (14): CCL4, FGFBP2, CD79A, GZMB, TCL1A, HLA-DRB1, HLA-DQB1, CD74, HLA-DPB1, HLA-DPA1, GZMH, HLA-DRA, MS4A1, HLA-DRB5
Column: 41598_2020_65939_MOESM1_ESM.docx-0-Memory_CD8_T_cells
Caption: from this individual during the acute stage of infection (fever day −2, fever day −**1**)  Supplemental information

Paper: PMC7270085
